Paper: PMC5534943
Gene lists read by software from the paper's tables and supplementary files (Rummagene). Names were converted to human gene symbols, whatever the organism studied; row order is not kept.

Column: tp2017116x2.doc-0-Gene; tp2017116x1.doc-0-Gene; tp2017116a.nxml--Gene
Caption: Click here for additional data file
Genes (8): AR, ATN1, ATXN1, ATXN2, ATXN3, ATXN7, CACNA1A, TBP

Column: tp2017116x3.doc-0-Gene
Caption: Click here for additional data file
Genes (7): ATN1, ATXN1, ATXN2, ATXN3, ATXN7, CACNA1A, TBP

Column: tp2017116a.nxml--Disease
Caption: disorders, all of which are neurodegenerative disorders, are frequently associated with considerable neuropsychiatric impairment (**Table 1**)  Summary genotyped polyglutamine disease-associated genesSCA1SCA2SCA3SCA6SCA7SCA17DRPLASMBA
Genes (6): ATN1, ATXN1, ATXN3, ATXN7, CACNA1A, TBP
